Gene lists read by software from the paper's tables and supplementary files (Rummagene). Names were converted to human gene symbols, whatever the organism studied; row order is not kept.

Genes (14): CCL17 PGLYRP2 IL1B CXCL9 F2 GPX3 GARIN1B CFH C1QC F12 PLG A2M PDGFB C1QA
Column: cells-13-01351.nxml-Table_2-Protein_Ig_Fraction

Genes (11): CXCL5 IGFALS OR5M11 CFP TLN1 GULP1 F10 PROZ ATRN PTPN11 CSF2
Column: cells-13-01351.nxml-Table_3-Protein_Ig_Fraction

Paper: PMC11352814
